Gene lists read by software from the paper's tables and supplementary files (Rummagene). Names were converted to human gene symbols, whatever the organism studied; row order is not kept.

Genes (8): C6 C3 C5 C9 C4A C2 C7 C12orf57
Column: 42003_2021_2382_MOESM17_ESM.xlsx-Feuil1-FIGURE_4E_PEARSONS
Caption: Data files associated with the manuscript are available as Supplementary Data 1–**15**  Supplementary Data 15

Paper: PMC8270975
